Paper: PMC7295011
Gene lists read by software from the paper's tables and supplementary files (Rummagene). Names were converted to human gene symbols, whatever the organism studied; row order is not kept.

Column: Table_1.XLSX-quantitative_phenotypes-Supplementart_Table_1_-_Description_of_quantitative_phenotypes_and_basic_descriptives
Caption: and “BA” phenotypes, and removed−999 values from the electrocardiogram phenotypes “P_AXIS,” “T_AXIS,” and “QRS_AXIS” (**Table S1**)  Click here for additional data file
Genes (102): TNFRSF10C, HDC, TNFRSF11B, SERPINE1, ANPEP, DLK1, TIMP4, RARRES2, PDGFA, LDLR, IL1R2, TNFRSF1A, CDH5, SCGB3A2, CTSZ, CPB1, AZU1, SIRPA, SPON1, MEPE, CNTN1, PON3, CD93, TNFSF13B, PLAT, SGSM3, CASP3, CXCL16, CCL24, NPPB, CPA1, MB, IL17RA, RETN, SELP, FOS, LGALS3, UCN2, CD163, AXL, PLAU, MMP9, COL1A1, ITGB2, PGLYRP1, VWF, GPT, F11R, GDF15, SPP1, GRP, PECAM1, CCL2, TNFRSF14, CTSD, PLAUR, SFTPD, IL18, NOTCH3, ALCAM, ICAM2, CHIT1, TFRC, IL1R1, DBP, OCA2, IL2RA, ACP5, KLK6, IL18BP, IGFBP1, FAS, EGFR, CCL22, HSPG2, SERPINA1, IL33R, EPHB4, EPCAM, HR, TFPI, IL6R, GRN, SELE, TNFRSF1B, PCSK9, MMP2, LUM, CHI3L1, PRTN3, PI3, TREML2, MPO, BLMH, IGFBP2, MMP3, TFF3, FABP4, LGALS4, CSTB, LTBR, IGFBP7

Column: Table_1.XLSX-quantitative_phenotypes-Unnamed_2
Caption: and “BA” phenotypes, and removed−999 values from the electrocardiogram phenotypes “P_AXIS,” “T_AXIS,” and “QRS_AXIS” (**Table S1**)  Click here for additional data file
Genes (92): ITGB2, CHI3L1, EPCAM, PON3, TFRC, LTBR, SPON1, IL1R1, F11R, CTSD, TIMP4, TREML2, MMP2, CD93, CTSZ, IGFBP7, TNFRSF1B, GDF15, TNFRSF14, LGALS4, EPHB4, ACP5, MPO, CASP3, FAS, CCL22, CCL15, LDLR, IL2RA, SCGB3A2, VWF, PDGFA, RETN, RARRES2, CDH5, PRTN3, NPPB, PCSK9, KLK6, EGFR, COL1A1, SIRPA, BLMH, MMP9, TFF3, TFPI, CXCL16, ALCAM, IL1R2, TNFRSF1A, SFTPD, PECAM1, DLK1, CPA1, MMP3, CCL24, IGFBP1, HSPG2, CPB1, MB, NOTCH3, CNTN1, IL6R, PI3, PLAT, PGLYRP1, AZU1, CHIT1, TNFRSF11B, IL18BP, FABP4, IL33R, CSTB, AXL, MEPE, PLAU, IL17RA, SELP, TNFRSF10C, ICAM2, TNFSF13B, IGFBP2, SPP1, SERPINE1, CD163, CCL16, SELE, LGALS3, PLAUR, CCL2, ANPEP, GRN
